Gene lists read by software from the paper's tables and supplementary files (Rummagene). Names were converted to human gene symbols, whatever the organism studied; row order is not kept.

Genes (36): ACTN2 CACNA1S COL13A1 BIN1 ALG13 CLN3 CHRNG DES CAVIN1 CHRND CHKB CHAT BAG3 CACNA1A AGRN CHRNB1 COL6A1 CRPPA CFL2 COLQ CAPN3 ALG14 DAG1 POPDC1 CHRNE CLCN1 CAV3 CRYAB ANO5 B4GAT1 COL12A1 ADSS1 CHRNA1 COL6A3 COL6A2 ALG2
Column: ENE-32-e16471-s001.docx-0-ACTA1

Genes (37): GOLGA2 DNAJB6 DNAJB4 HNRNPA1 LAMB2 LAMA5 KBTBD13 DOK7 DNM2 DPM1 FLNC HSPB8 KLHL40 GMPPB LARGE1 GAA EMD FKTN HACD1 LAMP2 HNRNPDL FKRP DPM2 GFPT1 ISCU LAMA2 FHL1 KLHL41 KLHL9 INPP5K DYSF CRPPA DPM3 KY DPAGT1 ITGA7 GNE
Column: ENE-32-e16471-s001.docx-0-DMD

Genes (37): MUSK POGLUT1 PLEC ORAI1 LMOD3 LMNA NEB MYH7 MEGF10 SLC18A3 POMGNT2 SGCA RAPSN SGCD MATR3 RFC1 SCN5A LIMS2 OBSCN POMT1 MYOT SMPX PREPL POMGNT1 POMT2 MYH2 LRP4 RYR1 SGCG MYO9A SELENON SLC5A7 PYROXD1 MTM1 MYPN SGCB SCN4A
Column: ENE-32-e16471-s001.docx-0-LDB3

Genes (25): TPM2 TNNT1 TRAPPC11 SPEG TTN TRIM54 SYT2 VCP VAMP1 STIM1 TMEM43 TRIM32 SQSTM1 TIA1 TRIM63 TK2 TOR1AIP1 TRIP4 SYNE2 TCAP SVIL SYNE1 TPM3 VMA21 TNPO3
Column: ENE-32-e16471-s001.docx-0-SNAP25

Genes (68): TK2 TANGO2 TSEN54 COQ8A COQ4 SLC22A12 RYR1 FDX2 TSFM SUCLA2 GYG1 PGK1 PNPLA2 LDHA RRM2B CAV3 GYS1 POLG ETFB ACADM CHKB SGCA POLG2 ENO3 SLC2A9 PHKA1 TAFAZZIN ACAD9 ISCU ANO5 GAA PYGM DGUOK PGAM2 CPT2 CACNA1S SIL1 SLC22A5 OBSCN LPIN1 RBCK1 ETFA HADHA FLAD1 ACADVL PFKM ABHD5 SCN4A AGL PGM1 DMD CYP2C8 LAMP2 GBE1 DYSF SLC25A20 FKTN ADA AMPD1 HADHB CPT1A GMPPB FKRP PRKAG2 TYMP ALDOA PHKB ETFDH
Column: ENE-32-e16471-s001.docx-2-4_II_1

Genes (76): RYR1 SLC2A9 TYMP AGL GYG1 GBE1 LDHA ACADM PNPLA2 ADA SIL1 OBSCN LPIN1 ETFA PGAM2 TSFM TANGO2 ABHD5 CPT2 SGCA MYH1 SLC25A20 COQ4 FLAD1 FKRP PHKB MT-CO1 PGM1 CYP2C8 ANO5 COQ8A ENO3 DMD RBCK1 MLIP ACADVL CHKB PHKA1 SLC22A5 FBP2 POLG HADHB DYSF PYGM SUCLA2 FDX2 ETFDH TSEN54 POLG2 GMPPB PGK1 GYS1 RRM2B CPT1A PRKAG2 TK2 GAA CACNA1S TAFAZZIN SLC22A12 TAMM41 ALDOA ETFB DGUOK PFKM MT-CO2 CAV3 LAMP2 AMPD1 ISCU FKTN ACAD9 SCN4A HADHA CPT1B PHKG1
Column: ENE-32-e16471-s001.docx-2-5_III_1_6_II_1_and_7_I_2

Paper: PMC11688629
